Paper: PMC9235893
Source: Rummagene, which extracts columns of genes from supplementary tables. Genes are given as human symbols even where the study used another organism, and not in the table's order.

Column: KGMI_A_2091369_SM1918.docx-3-ANO9
Caption: Supplemental Material  Click here for additional data file
Genes (5): CLCA1, IRF7, IRF1, TNF, ANO9
